Source: Rummagene, which extracts columns of genes from supplementary tables. Genes are given as human symbols even where the study used another organism, and not in the table's order.

Genes (9): ADAR, IL10RB, MX1, NECTIN1, NECTIN3, PVR, TLR4, TRIM22, ZFP57
Column: v1.xml-Table_2-Gene

Paper: PMC4587390
